Paper: PMC7039325
Gene lists read by software from the paper's tables and supplementary files (Rummagene). Names were converted to human gene symbols, whatever the organism studied; row order is not kept.

Column: v1.xml-Table_1-Gene_symbol
Genes (6): OPRM1, COMT, CYP2D6, HTR2A, ABCB1, CYP2C19
